Paper: PMC3996503
Source: Rummagene, which extracts columns of genes from supplementary tables. Genes are given as human symbols even where the study used another organism, and not in the table's order.

Column: v1.xml-Table_1-OATP
Genes (9): SLCO2A1 SLCO1A2 SLCO4A1 SLCO1C1 SLCO3A1 SLCO1B1 SLCO1B3 SLCO4C1 SLCO2B1
